Gene lists read by software from the paper's tables and supplementary files (Rummagene). Names were converted to human gene symbols, whatever the organism studied; row order is not kept.

Genes (109): ACTG1 ADM ADM2 ADRB1 AGTR1 ALB ANGPT1 ANGPTL2 APLN AREG ARRB1 BIRC5 BMP5 C3AR1 CBLC CCR1 CD14 CD86 CDK4 CGA CORT CRHR2 CRIM1 CTSB CTSG CXCL1 CXCL8 ECD EPOR FCER1G FGF9 FGFR2 FURIN GCGR GDF10 GDF7 GHR GPI GREM1 HLA-A HLA-C HMOX1 HTR3A IFNB1 IFNE IL11RA IL1R2 IL33 IL4R IL6R IL6ST INHBC INSL6 ITGAV KL LACRT LAT LGR4 LTBP4 LYN MAPK14 MAPT MC4R MDK MIF MSTN MX2 NDRG1 NFAT5 NFKBIE NOS1 NPFF NPPB NPR1 NR0B2 NR2C2 NR2F1 NR3C1 NRAS NTF3 OAS1 PAK1 PDIA3 PENK PGR PIK3R1 PLAU PLAUR PML PPIA PPP4C PTAFR PTH1R PTH2R RAC1 ROBO2 SEMA4B SEMA6D SEMA7A SKIC2 SPP1 STC1 TCF7L2 THRB TNFSF15 TNFSF4 TPT1 VEGFA VIP
Column: 2151396.f1.docx-0-Supplementary_Table_S1_m6A_gene_sets_of_Univariate_Cox_regression_analysis_in_the_GSE31210_set_P_0_01_AUC_0_6_n_226
Caption: After univariate cox analysis and ROC curve analysis, 110 prognosis-related genes were obtained by screening based on P < 0.01 and AUC > 0.6, and the results are shown in Supplementary Table S1. Supplementary Table S1 |m6A gene sets of Univariate Cox regression analysis in the GSE31210 set (P < 0.01, AUC > 0.6, n = 226)  Click here for additional data file

Paper: PMC9357717
